Paper: PMC9513077
Gene lists read by software from the paper's tables and supplementary files (Rummagene). Names were converted to human gene symbols, whatever the organism studied; row order is not kept.

Column: 41536_2022_Article_252.nxml--Gene
Caption: highly neurotoxic molecule. The urea cycle pathway is fully expressed in the liver (Fig. **1**)  Summary of the Urea Cycle DisordersCA5ANAGSCPS1OTCASSASLARG1SLC25A15/ORNT1SLC25A13SLC7A7
Genes (9): ARG1 ASL ASS1 CA5A CPS1 NAGS OTC SLC25A13 SLC7A7
